Paper: PMC10149866
Source: Rummagene, which extracts columns of genes from supplementary tables. Genes are given as human symbols even where the study used another organism, and not in the table's order.

Column: Table2.XLSX-Simple_Enrichment_Analysis_Hsa1-Unnamed_3
Caption: Click here for additional data file
Genes (331): ARGFX, ARNT2, ASCL1, ATF2, ATF3, ATF4, ATF7, BACH2, BARX1, BARX2, BHLHE22, BHLHE40, BHLHE41, BSX, CEBPA, CEBPB, CEBPD, CEBPE, CEBPG, CREB1, CREB3L4, CREM, CUX1, DPRX, DUX4, E2F2, E2F4, E2F6, E2F8, EGR1, EGR2, EGR4, EHF, ELF1, ELF3, ELF4, EMX1, EMX2, EOMES, ESR1, ESRRA, ESRRB, ETV1, ETV6, EVX1, FIGLA, FOS, FOSL1, FOSL2, FOXA1, FOXA2, FOXB1, FOXC1, FOXC2, FOXD1, FOXD2, FOXD3, FOXE1, FOXF2, FOXG1, FOXK2, FOXL1, FOXO4, FOXO6, FOXP1, FOXP2, GABPA, GATA1, GBX2, GCM1, GCM2, GLI3, GSC, GSC2, HES1, HES2, HES5, HES6, HES7, HESX1, HEY1, HEY2, HIC2, HINFP, HNF1A, HNF4A, HNF4G, HOXA10, HOXB13, HOXB3, HOXC13, HOXD9, IRF3, IRF5, IRF6, IRF7, IRF9, ISL2, ISX, JDP2, JUN, JUNB, JUND, KLF1, KLF10, KLF11, KLF12, KLF14, KLF15, KLF16, KLF2, KLF3, KLF4, KLF5, KLF6, KLF7, KLF9, LIN54, LMX1B, MAF, MAFA, MAFF, MAFK, MAX, MAZ, MEF2A, MEF2B, MEF2C, MEF2D, MGA, MITF, MLX, MLXIPL, MNT, MSX1, MXI1, MYC, MYCN, MYOD1, MYOG, MZF1, NEUROG1, NFE2, NFIB, NFIC, NFKB1, NFKB2, NHLH1, NHLH2, NKX2-3, NKX2-4, NKX2-8, NKX6-1, NOTO, NR1D1, NR1D2, NR1I3, NR2C1, NR2C2, NR2F1, NR2F2, NR5A1, NR6A1, ONECUT1, ONECUT3, OSR1, OTX1, OTX2, PATZ1, PAX2, PAX3, PAX4, PAX5, PDX1, PHOX2B, PITX1, PITX2, PITX3, PKNOX2, PLAG1, POU1F1, POU2F1, POU2F2, POU2F3, POU3F1, POU3F2, POU3F3, POU4F1, POU4F2, POU4F3, POU5F1, POU5F1B, POU6F1, POU6F2, PPARD, PRDM1, PRDM9, PROP1, PROX1, PRRX1, PRRX2, RARA, RARB, RARG, RAX, RBPJ, REL, RELA, RELB, RFX1, RFX2, RFX3, RFX5, RFX7, RHOXF1, RORA, RREB1, RUNX2, RUNX3, RXRB, RXRG, SATB1, SHOX, SIX2, SMAD2, SMAD3, SMAD5, SNAI1, SNAI2, SNAI3, SOHLH2, SOX10, SOX14, SOX15, SOX18, SOX4, SP1, SP2, SP3, SP4, SP5, SP8, SP9, SPIB, SREBF1, SREBF2, SRY, TBP, TBR1, TBX1, TBX15, TBX18, TBX19, TBX2, TBX21, TBX3, TBX4, TBX5, TBXT, TCF12, TCF3, TCF4, TCFL5, TEAD1, TEAD3, TFAP2A, TFAP2B, TFAP2C, TFAP4, TFDP1, TFE3, TFEB, TFEC, TGIF2, TGIF2LX, TGIF2LY, THRA, THRB, TLX2, TP53, TP73, USF1, USF2, VENTX, VSX1, VSX2, XBP1, YY2, ZBED2, ZBTB12, ZBTB14, ZBTB18, ZBTB6, ZBTB7A, ZBTB7C, ZEB1, ZFP14, ZKSCAN1, ZKSCAN3, ZKSCAN5, ZNF135, ZNF136, ZNF140, ZNF148, ZNF16, ZNF24, ZNF257, ZNF263, ZNF281, ZNF324, ZNF354A, ZNF354C, ZNF384, ZNF416, ZNF418, ZNF449, ZNF454, ZNF460, ZNF530, ZNF667, ZNF692, ZNF701, ZNF707, ZNF708, ZNF740, ZNF76, ZNF768, ZNF8, ZNF85, ZNF93, ZSCAN29

Column: Table2.XLSX-Simple_Enrichment_Analysis_Hsa2-Unnamed_3
Caption: Click here for additional data file
Genes (197): ARGFX, ASCL1, ATF2, ATF3, ATF4, BARX2, BHLHE22, CEBPB, CEBPE, CEBPG, CREB1, CREM, DUX4, E2F2, E2F6, EMX2, ESR1, ESRRA, ESRRB, EVX1, FOSL2, FOXA1, FOXA2, FOXB1, FOXC1, FOXC2, FOXD2, FOXD3, FOXE1, FOXF2, FOXP1, FOXP2, GBX2, GFI1, GLI3, GSC, GSC2, HES5, HES6, HES7, HESX1, HEY2, HIC2, HINFP, HNF1A, HNF1B, HNF4G, HOXA10, HOXB13, HOXC13, HOXD11, HSF1, HSF2, HSF4, IRF6, IRF7, ISL2, ISX, JUN, KLF1, KLF10, KLF12, KLF14, KLF15, KLF17, KLF2, KLF3, KLF4, KLF5, KLF6, KLF7, KLF9, LMX1B, MAFK, MAX, MEF2A, MEF2B, MEF2C, MEF2D, MGA, MLX, MLXIPL, MYC, MYCN, MYOD1, NFE2, NFIB, NFKB1, NFKB2, NHLH1, NKX2-8, NOTO, NR1D1, NR1D2, NR1I3, NR2C1, NR2C2, NR2F1, NR2F2, NR5A1, NR6A1, OTX1, OTX2, PATZ1, PAX2, PAX5, PDX1, PHOX2B, PITX1, PITX2, PITX3, POU1F1, POU2F2, POU2F3, POU3F3, POU4F1, POU5F1, POU5F1B, POU6F1, POU6F2, PRDM1, PRDM9, PROP1, PRRX1, PRRX2, RARA, RARB, RARG, RAX, REL, RFX1, RFX7, RHOXF1, RORA, RXRB, RXRG, SATB1, SHOX, SNAI1, SNAI2, SNAI3, SOX10, SOX15, SP1, SP2, SP3, SP4, SP5, SP8, SP9, SREBF1, SREBF2, STAT3, TBX1, TBX15, TBX18, TBX3, TBX4, TCF12, TCF3, TCF4, TFAP2A, TFAP2B, TFAP2C, TFEB, TFEC, TGIF2, TGIF2LX, THRA, THRB, TLX2, USF2, VAX1, VENTX, VSX1, VSX2, YY2, ZBTB12, ZBTB6, ZFP14, ZIM3, ZKSCAN5, ZNF135, ZNF136, ZNF140, ZNF148, ZNF257, ZNF263, ZNF281, ZNF354A, ZNF384, ZNF416, ZNF449, ZNF460, ZNF740, ZNF85, ZSCAN29
